Gene lists read by software from the paper's tables and supplementary files (Rummagene). Names were converted to human gene symbols, whatever the organism studied; row order is not kept.

Genes (2375): AADAC AAK1 ABAT ABCA1 ABCA12 ABCA13 ABCC1 ABCC2 ABCC3 ABCG2 ABHD14A ABHD15 ABHD2 ABHD3 ABHD4 ABLIM3 ABTB2 ABTB3 ACAA1 ACADL ACADVL ACE ACE2 ACER3 ACHE ACOT9 ACOX1 ACP5 ACSBG1 ACSL3 ACSL6 ACTA1 ACTA2 ACTG2 ACTN1 ACTN2 ACTN4 ACTR3 ACVR1 ACVR1C ACYP2 ADA2 ADAM10 ADAM8 ADAM9 ADAMTSL3 ADAMTSL4 ADCY7 ADGRD1 ADGRF4 ADGRG2 ADGRG6 ADGRV1 ADIRF ADM ADORA2A ADORA2B ADPRH ADRB2 ADSS1 AEN AFAP1L1 AFF1 AFF4 AGPS AGR2 AGTR1 AHCYL2 AHNAK2 AHR AJUBA AK5 AKAP12 AKAP13 AKIRIN1 AKNAD1 AKR1B1 AKR1B10 AKR1C1 AKR1C2 AKR1C3 ALAS1 ALDH1A2 ALDH1A3 ALDH1L2 ALDH2 ALDH3B1 ALDH3B2 ALOX12 ALOX12B ALOX15B ALOX5 ALPG ALPK3 ALPP AMIGO2 AMIGO3 AMPD3 ANGPTL4 ANGPTL7 ANK2 ANKMY2 ANKRA2 ANKRD11 ANKRD13A ANKRD2 ANKRD22 ANKRD29 ANKRD35 ANKRD37 ANKRD44 ANKRD9 ANO6 ANOS1 ANXA1 ANXA2 ANXA3 ANXA9 AP1S3 AP3D1 AP5Z1 APCDD1 APH1B APLP2 APOBEC3B APOD APOE APOL6 APOLD1 APPL2 AQP1 AQP3 ARAP2 AREG ARFGAP3 ARG2 ARHGAP12 ARHGAP22 ARHGAP23 ARHGAP24 ARHGAP27 ARHGAP29 ARHGAP30 ARHGAP35 ARHGAP42 ARHGDIB ARHGEF12 ARHGEF3 ARHGEF4 ARID5B ARL14 ARL4C ARL6IP5 ARMCX2 ARMCX4 ARMH4 ARNT2 ARPC1B ARSJ ARX ASAH1 ASAP1 ASB1 ASB9 ASCC1 ASCC3 ASMTL ASPRV1 ASZ1 ATF3 ATG2B ATG9B ATL1 ATOH8 ATOSA ATOSB ATP10D ATP1B1 ATP2B1 ATP2B4 ATP6AP2 ATP6V0A2 ATP6V0A4 ATP6V0B ATP6V0C ATP6V0D2 ATP6V0E1 ATP6V1D ATP6V1E1 ATP8B1 ATXN1 AVIL AVPI1 AXIN2 AZIN1 B2M B3GALT4 B3GNT5 B4GALT4 B4GALT6 BACH2 BAIAP2 BAIAP2L1 BANK1 BASP1 BATF2 BAX BBIP1 BBS9 BCAP29 BCAR1 BCAS1 BCL2L10 BCR BDKRB1 BDKRB2 BEAN1 BEND4 BEND5 BEND6 BEND7 BEX1 BEX2 BEX4 BEX5 BGN BHLHE40 BHMT2 BICD1 BICDL1 BID BIN1 BIRC3 BLCAP BLNK BMAL1 BMAL2 BMP1 BMP2 BMP6 BMP7 BNC1 BNIPL BOK BOLL BORCS5 BRAP BRI3 BSCL2 BST2 BTBD10 BTBD6 BTC BTG2 BTG3 C14orf132 C16orf54 C18orf32 C19orf33 C1GALT1 C1QTNF6 C1S C1orf115 C2CD2 C3orf52 C7orf57 CA13 CA2 CAB39 CABYR CACNA2D3 CACNA2D4 CADM1 CALD1 CALHM3 CALML5 CALY CAMK2B CAMK2D CAMK2G CAMK2N1 CAMP CAND2 CAP1 CAPG CAPN14 CAPN2 CAPN8 CAPN9 CAPRIN2 CAPS CARD14 CARD16 CARS1 CASK CASP1 CASP4 CASP7 CASP9 CAST CASZ1 CAV1 CAV2 CAVIN1 CAVIN2 CAVIN3 CBLC CCDC186 CCDC69 CCDC8 CCDC82 CCDC83 CCDC9B CCK CCL2 CCL20 CCL26 CCL28 CCL5 CCN2 CCN5 CCNA1 CCND3 CCNDBP1 CCNO CCNYL1 CCPG1 CCR3 CD109 CD14 CD2BP2 CD36 CD44 CD46 CD52 CD55 CD59 CD63 CD74 CDA CDC14A CDC14B CDC34 CDC42EP3 CDC50A CDH1 CDH16 CDH18 CDH26 CDH3 CDH5 CDIN1 CDIP1 CDK6 CDK7 CDKN1A CDKN2B CDKN2D CDO1 CDRT4 CDSN CEACAM1 CEACAM5 CEACAM6 CEBPB CEL CEMIP CENPT CEP170B CEP85L CES3 CFAP184 CFAP206 CFAP251 CFAP300 CFAP58 CFAP92 CGA CGNL1 CHAC1 CHD5 CHI3L1 CHMP1B CHMP5 CHP2 CHPF2 CHRD CHST11 CHST13 CHST3 CHST7 CHSY3 CIB1 CIB2 CILP2 CIMAP3 CKAP4 CLCA2 CLCN4 CLCNKB CLDN1 CLDN11 CLDN4 CLDN6 CLDN9 CLIC2 CLIC3 CLIC6 CLIP1 CLIP4 CLTB CLTCL1 CLTRN CLU CMPK2 CMTM3 CNGB3 CNKSR3 CNN2 CNN3 CNP CNR1 COCH COG3 COL12A1 COL16A1 COL1A1 COL1A2 COL21A1 COL27A1 COL28A1 COL2A1 COL3A1 COL4A2 COL4A5 COL4A6 COL5A1 COL5A2 COL7A1 COLEC12 COLGALT2 COMMD7 COMP COQ10B CORO1A CORO1C CORO2A CORO6 COTL1 COX7A1 COX8C COXFA4L3 CPE CPEB1 CPEB2 CPEB4 CPNE4 CPS1 CPVL CRACDL CRAT CRB3 CRCT1 CREB3L2 CREBRF CRIM1 CRIP1 CRIP2 CRISP2 CRISP3 CRISPLD2 CRMP1 CRTC3 CRYAB CRYBG2 CSGALNACT1 CSNK1G1 CSRNP1 CSRNP2 CSRP1 CST6 CSTB CT55 CT83 CTAG2 CTCFL CTHRC1 CTSA CTSB CTSE CTSH CTSL CTSV CTTN CUX1 CX3CL1 CXADR CXCL11 CXCL14 CXCL16 CXCL17 CXCL8 CXXC5 CYB5R1 CYB5R2 CYBRD1 CYGB CYLD CYP1A1 CYP24A1 CYP26A1 CYP26B1 CYP2A6 CYP2A7 CYP2C8 CYP2E1 CYP2F1 CYP4B1 CYRIA CYSRT1 CYSTM1 CYTH1 CYTH3 CYTL1 DAB2 DAG1 DAP DAPK1 DAPK2 DAPK3 DAPP1 DAW1 DAZL DCAF4L1 DCAF4L2 DCBLD1 DCBLD2 DCLK1 DDA1 DDB2 DDX4 DDX47 DDX60 DDX60L DENND2A DENND2C DENND2D DENND5B DEPDC7 DEPP1 DGAT1 DGKA DGKD DGKQ DGLUCY DHRS2 DHRS3 DHRSX DHX58 DIAPH2 DIO2 DIP2B DIPK1A DISP2 DKK1 DLGAP4 DLK1 DLX2 DMRT1 DMRT2 DMRT3 DMRTB1 DNAAF11 DNAH3 DNAI4 DNAJA4 DNAJB2 DNAJB4 DNAJB5 DNAJB6 DNAJC3 DNAJC6 DNALI1 DNASE1 DNASE1L2 DND1 DNER DNM1L DNM3 DNMT3A DOCK11 DOCK8 DOP1B DPEP3 DPP4 DPYSL4 DRAM1 DRC9 DSC2 DSE DST DTX3L DTX4 DUSP1 DUSP10 DUSP14 DUSP16 DUSP3 DUSP4 DUSP5 DUSP6 DYNC1H1 DYNLT3 DYSF ECM1 EDIL3 EFEMP2 EFHB EFHD2 EGFLAM EGFR EGLN3 EGR1 EGR2 EGR4 EHD1 EHD4 EHF EID3 EIF1 EIF2AK3 EIF4E ELAC1 ELF3 ELF4 ELK4 ELL2 ELOVL3 ELOVL4 EMC3 EMILIN2 EML2 EMP1 EMP3 ENC1 ENDOD1 ENDOG ENG ENPP2 ENTPD1 ENTPD3 ENTREP1 EOGT EPAS1 EPB41L2 EPB41L4A EPB41L4B EPHA2 EPHA4 EPHB6 EPHX1 EPHX3 EPOP EPPK1 EPS8L2 EPSTI1 ERAP1 EREG ERICH5 ERLIN2 ERO1A ERP27 ERP44 ERRFI1 ERVW-1 ESYT2 ESYT3 ETS1 ETS2 ETV7 EVA1C EXOC3L4 EXOC6B EXT1 EYA2 EYA4 EZHIP EZR F11R F2R F2RL1 F8 FA2H FABP7 FADS3 FAM110C FAM120AOS FAM135A FAM169A FAM171A1 FAM181B FAM219A FAM227B FAM228A FAM3B FAM9B FAM9C FAS FAT4 FAXDC2 FBLIM1 FBLN1 FBLN2 FBN1 FBN2 FBP2 FBXL13 FBXL18 FBXO2 FBXO32 FBXO36 FBXO6 FBXO8 FDX1 FDXR FERMT1 FERMT2 FGB FGD6 FGF13 FGF18 FGFR2 FGFR3 FHL2 FIBCD1 FIGN FILIP1 FKBP1B FLRT3 FLT1 FLVCR2 FMN2 FMR1NB FN1 FNDC1 FNDC3B FNIP2 FOLR1 FOSB FOSL1 FOSL2 FOXA3 FOXE1 FOXI1 FOXJ1 FOXL2 FOXQ1 FRAS1 FRMD3 FRMD4B FRMD6 FRMD8 FRY FSCN1 FST FSTL1 FSTL3 FSTL4 FSTL5 FTHL17 FTL FUCA1 FXYD3 FXYD4 FXYD5 FYN FZD5 FZD7 FZD8 GABARAPL1 GABBR2 GABPB1 GABRA1 GABRB3 GABRG2 GABRR1 GADD45A GAL3ST1 GALE GALNT13 GALR2 GAREM1 GARRE1 GASK1B GATA2 GATA6 GATM GBE1 GBP1 GBP3 GCH1 GCNA GCNT2 GDF15 GDPD1 GDPD3 GDPD5 GEM GFPT2 GFRA3 GGTA1 GHRL GJA1 GJB2 GJB3 GJB5 GJB6 GJC1 GLB1L3 GLCCI1 GLDC GLIPR1 GLIPR2 GLIS2 GLIS3 GLRX GLS GLTP GM2A GNA12 GNAI1 GNAL GNAS GNAT3 GNE GPAT2 GPATCH2 GPC4 GPER1 GPHA2 GPLD1 GPNMB GPR161 GPR17 GPR37 GPR39 GPR87 GPRC5A GPRC5B GPRC5C GPX1 GPX2 GPX3 GPX7 GRAMD2A GRAMD2B GRB10 GRB2 GRHL1 GRN GSDME GSK3B GSKIP GSN GSTA4 GSTM1 GSTM2 GSTP1 GTSF1 GUCY1A2 GUCY1B1 GULP1 H1-2 H1-6 H2AC11 H2AC13 H2AC15 H2AC17 H2AC6 H2AC8 H2BC11 H2BC12 H2BC12L H2BC17 H2BC21 H2BC3 H2BC5 H2BC9 H3-4 H3C1 H3C10 H3C2 H4C2 H4C4 H4C8 HACD4 HAPLN1 HAS3 HBEGF HCK HCLS1 HCRTR2 HDGFL1 HECTD3 HECW2 HEG1 HELZ2 HERC3 HERC4 HERC5 HERC6 HES1 HES2 HIC2 HIGD1A HINT3 HIP1R HIVEP2 HLA-A HLA-B HLA-C HLA-E HLA-F HLA-G HM13 HMGCLL1 HMOX1 HNMT HOMER2 HOMER3 HORMAD1 HOXA1 HOXA10 HOXA9 HOXC13 HOXD1 HOXD10 HPCAL1 HPGD HPSE HS3ST3B1 HS3ST6 HS6ST2 HSD17B1 HSD17B11 HSD17B6 HSF5 HSH2D HSPA12A HSPA2 HSPA6 HSPB9 HTATIP2 HTR2B HUNK HUS1 HYAL1 HYAL4 IBSP ICAM1 ID1 ID3 ID4 IDH1 IDS IER5 IFFO1 IFFO2 IFI27 IFI27L2 IFI30 IFI35 IFI44 IFI44L IFI6 IFIH1 IFIT1 IFIT2 IFIT3 IFIT5 IFITM1 IFNGR1 IFNGR2 IGF1R IGF2BP2 IGF2R IGFBP3 IGFBP6 IGFBP7 IGFL1 IGFL2 IGHMBP2 IGSF5 IKBKE IKBKG IKZF2 IKZF4 IL11 IL13RA1 IL15 IL15RA IL17RD IL18 IL1R1 IL1R2 IL1RN IL32 IL4R IL6 IL6R INA INAVA INHA INHBA INPP1 INPP5D INPP5F INSL4 INSL6 INTS6 IP6K2 IQGAP2 IRAK2 IRF1 IRF7 IRF9 IRGQ ISG15 ISG20 ISM1 ISYNA1 ITCH ITGA3 ITGA5 ITGA6 ITGA9 ITGAM ITGAV ITGB1 ITGB4 ITGB6 ITGB8 ITM2A ITM2C ITPRIPL2 ITSN2 IVL IZUMO4 JAG1 JAKMIP3 JAZF1 JCAD JPH2 JPH3 JPT1 JUP KANK4 KAT2B KBTBD8 KCNC4 KCNG3 KCNJ12 KCNJ8 KCNK1 KCNK3 KCNMA1 KCNMB1 KCNN4 KCNQ5 KCNV2 KCTD1 KCTD10 KCTD12 KCTD14 KDELR3 KDM5B KDM6A KDM6B KDM7A KIAA0513 KIAA1210 KIAA1671 KIF13B KIF26A KIF3C KIF5C KISS1R KIT KL KLB KLC1 KLF13 KLF3 KLF4 KLF5 KLF6 KLF7 KLHDC7A KLHDC7B KLHL2 KLHL24 KLHL35 KLHL5 KLK5 KLK6 KLK7 KMO KRT12 KRT13 KRT14 KRT16 KRT17 KRT20 KRT23 KRT4 KRT7 KRT79 KRT81 KRTAP1-5 KRTAP3-1 KSR1 KTN1 L1TD1 LACC1 LACTB LAMA3 LAMB1 LAMB3 LAMC1 LAMC2 LAMP1 LAMP2 LAMP3 LARP6 LAT2 LATS2 LBH LCAT LDB3 LDHB LEPROT LETM2 LGALS3 LGALS3BP LGALS4 LGALS8 LGALSL LGR6 LHFPL2 LHFPL6 LIF LIG4 LIMA1 LIMCH1 LIMK2 LIMS3 LIN28B LIN37 LIPC LIPG LLGL2 LMNA LMO2 LMO7 LMTK3 LONRF3 LOX LOXL1 LOXL2 LPAR1 LPAR5 LPCAT2 LPCAT3 LPIN2 LPP LRATD1 LRCH4 LRIF1 LRP10 LRP12 LRRC4 LRRC4B LRRC73 LRRC8A LRRN1 LRWD1 LSR LTB LTK LUZP1 LUZP4 LY6D LY6G6C LY6K LY75 LYN LYNX1 LYPD1 LYPD3 LYPD6 LYPD6B LYST MAB21L2 MAEL MAF MAFF MAFG MAFK MAGEA1 MAGEA10 MAGEA11 MAGEA12 MAGEA3 MAGEA4 MAGEA6 MAGEA8 MAGEB1 MAGEB2 MAGEC1 MAGEC2 MAGEC3 MAGI2 MAL MALL MAMDC2 MAN1C1 MAOA MAP1B MAP1LC3A MAP1LC3B MAP2 MAP3K14 MAP3K8 MAP3K9 MAP4K4 MAP6D1 MAP7D1 MAP7D2 MAPRE2 MARK1 MATN2 MATN3 MB MBD3L2 MBNL2 MBOAT2 MCAM MCL1 MCOLN3 MDFI MDGA2 MDM2 ME2 ME3 MED15 MEF2A MEI1 MEIOB MEIS2 MELTF MEOX1 MERTK MET MFAP3L MFGE8 MFSD6 MGARP MGAT2 MGLL MGP MIB2 MICAL1 MICAL2 MICALL1 MICALL2 MID1 MID2 MIDN MIGA2 MIMS2 MITF MKLN1 MKNK1 MLLT11 MLXIP MME MMP1 MMP12 MMP13 MMP9 MMRN2 MN1 MOB3C MORN3 MOSPD1 MPV17L2 MPZL2 MR1 MRC2 MROH2A MRTFA MSI2 MSLN MSRB1 MSRB3 MST1R MSX1 MT1E MTCL1 MTHFD1L MTHFR MTM1 MTSS1 MUC16 MUC20 MUC5AC MVP MX1 MX2 MXD1 MXRA7 MYD88 MYEOV MYH9 MYL12A MYL12B MYL7 MYL9 MYLK MYO10 MYO1B MYO1E MYO5A MYO5B MYOF MYORG MYPN N4BP1 NAA11 NAA38 NACA2 NACAD NACC2 NADK NAGK NAP1L5 NAPA NAPRT NATD1 NAV2 NAV3 NBEA NBL1 NCEH1 NCF2 NCK2 NCOA1 NCOA3 NCOA7 NCSTN NDEL1 NDN NDRG3 NDRG4 NDST2 NDST4 NEBL NECTIN4 NEDD4L NEDD9 NEFH NEFL NEK9 NES NETO1 NEU1 NEXN NF2 NFASC NFAT5 NFE2L1 NFE2L2 NFE2L3 NFKB2 NFKBIA NGFR NHS NIBAN1 NIBAN2 NINJ2 NIPAL2 NKAIN4 NKAPL NKX2-2 NKX3-1 NLRC5 NLRP1 NLRP2 NMB NMRK2 NNAT NOCT NOL4L NOS3 NPAS2 NPB NPC1 NPR1 NPTX1 NPTX2 NPW NR1H4 NR2F1 NR4A2 NR4A3 NRK NSG1 NT5C2 NT5E NTF4 NTN4 NXPE3 OAS1 OAS2 OAS3 OASL OAZ3 OCLN ODAPH OGDHL OLFML2A OLFML3 OLR1 OOEP OPN3 OPTN ORMDL2 OSBPL1A OSBPL3 OSTM1 OTUD1 OTULINL OVOL1 OVOL2 OXTR P3H2 P4HA2 PABIR3 PABPC4L PADI1 PADI3 PAEP PAG1 PAGE1 PAGE5 PAK1 PALM2AKAP2 PALM3 PAM PANX1 PAPLN PAPSS2 PARM1 PARP12 PARP14 PARP8 PARP9 PARVA PASD1 PAX3 PAX6 PBX4 PCBP4 PCDH7 PCDHB5 PCED1B PCLO PCMTD1 PCP4 PCP4L1 PCSK6 PCYT1A PDCL2 PDE1A PDE2A PDE4B PDE4C PDE4D PDE4DIP PDE5A PDE8B PDK4 PDLIM1 PDLIM2 PDLIM4 PDLIM5 PDLIM7 PDP1 PDXK PDZD2 PDZK1IP1 PEAR1 PEG3 PELI1 PERP PFKFB2 PGAP6 PGC PGF PGM2L1 PGPEP1 PHACTR3 PHF11 PHF20L1 PHLDA1 PHLDA2 PHLDA3 PHLDB2 PHLPP2 PI4K2A PID1 PIK3AP1 PIK3C2B PIK3CD PINK1 PIP4K2C PIP5K1A PITPNM2 PKD1L2 PKP1 PLA2G10 PLA2G4C PLAAT1 PLAAT3 PLAAT4 PLAC1 PLAC8 PLAT PLAU PLAUR PLCE1 PLCXD2 PLD1 PLD3 PLEC PLEK2 PLEKHA6 PLEKHA7 PLEKHB2 PLEKHG1 PLEKHG4B PLEKHM3 PLIN2 PLK3 PLLP PLPP1 PLPP3 PLS3 PLSCR1 PLSCR3 PLTP PLXNA2 PLXNB2 PLXNC1 PMAIP1 PMEPA1 PNKD PNLDC1 PNMA2 PNMA8A PNPLA3 PNPLA8 POGLUT3 POLD4 PON3 POR POU2F3 PPARD PPARG PPIC PPL PPM1D PPM1H PPM1K PPM1M PPP1R14A PPP1R14D PPP1R15A PPP1R1C PPP2R1B PPP2R5B PRAF2 PRAG1 PRAMEF12 PRDM1 PREP PRICKLE2 PRKAA1 PRKAG2 PRKCA PRKCZ PRKD2 PRL PRNP PROC PROCR PRODH PROM1 PROM2 PRPS1 PRSS21 PRSS22 PRSS23 PRSS8 PRTFDC1 PSAP PSEN1 PSG1 PSG3 PSG4 PSG5 PSG6 PSG7 PSG9 PSMB2 PSMB8 PSMB9 PSME2 PSME4 PSORS1C2 PSTPIP2 PTAFR PTCHD1 PTDSS2 PTGER2 PTGES PTGFRN PTGIS PTGR1 PTGS1 PTH2R PTHLH PTK6 PTPN12 PTPN21 PTPRB PTPRE PTPRJ PTPRK PTPRR PTRH1 PTTG1IP PXDC1 PXN PYDC1 PYGL PYY QPCT QSOX1 RAB11FIP1 RAB11FIP4 RAB11FIP5 RAB20 RAB24 RAB27B RAB31 RAB32 RAB39B RAB3B RAB42 RAB5A RAB6B RAB7B RAB8B RAB9A RABL6 RAC2 RAI2 RALB RANBP2 RANGRF RAP2B RAPGEF2 RARRES1 RASAL1 RASD1 RASEF RASGEF1A RASGRP2 RASGRP3 RASL10A RASSF2 RASSF4 RASSF5 RASSF7 RBM38 RBMS1 RBP1 RBP4 RBP5 RBP7 RCAN2 RDH10 RDX REC8 REG4 RELB RELL2 REPS2 RFLNB RFTN1 RGL1 RGL2 RGL3 RGS11 RGS16 RGS2 RGS20 RHBDF1 RHBDL1 RHOBTB2 RHOF RHOU RHOV RHOXF1 RIGI RILP RIOK3 RIPOR2 RIT1 RMC1 RNASEK RNASEL RND3 RNF114 RNF128 RNF145 RNF150 RNF182 RNF19A RNF19B RNF207 RNF213 RNF4 RNFT1 RNFT2 RORA RPA4 RPS27L RPS6KA6 RPS6KB1 RRAD RRAS RRBP1 RRM1 RRM2B RSAD2 RSPH1 RTL10 RTL5 RTP4 RUNDC3A RUNDC3B RUNX1T1 RUNX2 RYR1 S100A10 S100A12 S100A2 S100A3 S100A4 S100A6 S100A7 S100A8 S100A9 S100G S100P SACK1A SACK1F SAGE1 SALL4 SAMD15 SAMD4A SAMD5 SAMD9 SAMHD1 SANBR SAT1 SC5D SCCPDH SCD5 SCEL SCG2 SCG3 SCG5 SCHIP1 SCN1B SCN2A SCPEP1 SCUBE3 SDC2 SDC4 SDCBP2 SDHAF3 SDR16C5 SEC14L1 SEC24A SEC61A1 SEC61A2 SECTM1 SELENOM SELENOP SELPLG SENP5 SERHL2 SERINC3 SERPINA1 SERPINA3 SERPINB1 SERPINB5 SERPIND1 SERPINE1 SERPINE2 SERPINF1 SERPINH1 SERTAD1 SESN1 SESN2 SFN SGK1 SGMS1 SGMS2 SGPP1 SGPP2 SH2B2 SH2B3 SH2D3A SH2D4A SH3BGRL3 SH3BP4 SH3PXD2A SH3TC1 SHC1 SHFL SHISA5 SHROOM3 SIDT2 SIGMAR1 SIK3 SIPA1L2 SIRT7 SKIL SLC12A4 SLC15A2 SLC15A3 SLC16A2 SLC16A3 SLC16A4 SLC16A7 SLC17A5 SLC1A1 SLC1A3 SLC1A6 SLC1A7 SLC22A15 SLC23A2 SLC25A18 SLC25A20 SLC25A31 SLC26A11 SLC29A3 SLC2A12 SLC2A8 SLC30A8 SLC31A2 SLC35C1 SLC35E4 SLC35G2 SLC37A1 SLC37A3 SLC39A10 SLC40A1 SLC41A1 SLC41A2 SLC43A2 SLC44A2 SLC44A3 SLC44A4 SLC44A5 SLC45A3 SLC48A1 SLC4A11 SLC51A SLC52A1 SLC52A3 SLC5A11 SLC60A1 SLC6A2 SLC6A8 SLC7A11 SLC7A6 SLC9A1 SLC9A7 SLCO2A1 SLCO3A1 SLCO6A1 SLFN11 SLFN5 SLIT3 SLITRK6 SMAD3 SMARCA1 SMCO4 SMOC1 SMPD1 SMURF1 SNAI2 SNCA SNN SNTB2 SNX21 SNX25 SOCS1 SOD2 SOD3 SOHLH2 SORL1 SORT1 SOS1 SOS2 SOWAHA SOWAHC SOX15 SOX30 SOX4 SOX9 SP100 SP110 SPAG1 SPAG16 SPAG17 SPAG4 SPAG9 SPAM1 SPANXC SPARC SPATA18 SPATA2L SPATA6L SPATS2L SPHK1 SPINK1 SPINT1 SPMIP5 SPNS2 SPOCK1 SPOCK2 SPPL2A SPRING1 SPRR1A SPRR1B SPRR3 SPSB1 SPTAN1 SPTBN1 SPTSSA SQSTM1 SRCAP SRGAP1 SRGN SRPX SSH2 SSTR1 SSX1 SSX2 SSX3 SSX5 ST14 ST3GAL1 ST3GAL4 ST6GAL1 ST6GAL2 ST6GALNAC2 ST6GALNAC4 ST8SIA1 STAG3 STAM2 STAMBPL1 STAT1 STAT2 STAT3 STAT4 STEAP4 STK17A STK40 STOM STON2 STRIP2 STS STX11 STX12 STX1A STX3 STX6 STXBP6 SUGCT SUSD1 SUSD6 SVBP SVEP1 SWAP70 SYBU SYCE1 SYCP2 SYCP3 SYNC SYNE3 SYNGR3 SYNJ1 SYNM SYNPO SYNPO2 SYT11 SYT13 SYTL2 SYTL5 SYVN1 TAB3 TAC1 TACSTD2 TADA2B TAF13 TAF7L TAGLN TAGLN2 TANC1 TAP1 TAP2 TAPBP TAPBPL TAX1BP1 TAX1BP3 TBC1D1 TBC1D2 TBC1D20 TBC1D8 TBC1D8B TCEAL7 TCEAL8 TCEAL9 TCERG1L TCHH TCIM TCN1 TCN2 TCP11L1 TCP11L2 TDRD12 TDRD6 TDRD7 TDRD9 TEAD3 TECPR1 TENT5A TENT5B TENT5C TES TEX11 TFAP2E TFCP2 TFDP3 TFEB TFEC TFPI2 TGFA TGFB1I1 TGFB2 TGFBI TGFBR2 TGFBR3 TGM1 TGM2 TH THADA THBD THBS1 THEMIS2 THRB THRSP TIAM2 TIGAR TIGD7 TIMP1 TIMP2 TIMP3 TJP2 TKTL1 TKTL2 TLE1 TLE4 TLR2 TLR3 TMBIM1 TMBIM6 TMC7 TMC8 TMCC1 TMCC3 TMED10 TMED4 TMEM108 TMEM117 TMEM127 TMEM139 TMEM140 TMEM154 TMEM158 TMEM190 TMEM200B TMEM217 TMEM248 TMEM25 TMEM270 TMEM31 TMEM40 TMEM45A TMEM45B TMEM50B TMEM59 TMEM63C TMEM79 TMEM88 TMOD1 TMOD2 TMOD3 TMPRSS2 TMTC1 TMTC2 TMX4 TNF TNFAIP1 TNFAIP2 TNFAIP3 TNFAIP8 TNFRSF10B TNFRSF10C TNFRSF10D TNFRSF11B TNFRSF12A TNFRSF1B TNFRSF21 TNFSF10 TNFSF15 TNFSF9 TNIK TNIP2 TNNI3 TNS3 TOM1 TOM1L2 TOR4A TOX2 TP53I3 TP53INP1 TP53INP2 TP63 TPM1 TPM2 TPM4 TPRG1 TPST1 TPST2 TRAF4 TRAFD1 TRAM1 TRANK1 TRAPPC14 TRIB1 TRIM14 TRIM16 TRIM2 TRIM21 TRIM22 TRIM29 TRIM38 TRIM43 TRIM47 TRIM48 TRIM50 TRIM55 TRIM56 TRIM6 TRIM9 TRIML2 TRIO TRIOBP TRIP10 TRIP12 TRNP1 TRPM4 TSLP TSPAN1 TSPAN14 TSPAN15 TSPAN2 TSPAN3 TSPAN8 TSPYL6 TTC21A TTC7A TTC9 TTYH1 TUBA3D TUBA4A TUBB2A TUBB2B TUBB3 TUBB6 TUFT1 TUT4 TUT7 TXNRD1 TYMP TYRP1 UBASH3B UBE2H UBE2L6 UCHL1 UCN UCP2 UGDH UGP2 ULBP2 ULK1 UNC13D UNC5B UNC80 UPK1A UPK1B UPK2 UPK3B UPP1 USP18 USP2 USP26 USP40 UXS1 VAMP5 VAMP8 VANGL2 VAT1 VAT1L VAV1 VCAN VCL VCX2 VGLL1 VGLL3 VIL1 VIM VLDLR VMP1 VPS35L VPS9D1 VRK3 VSIR VTCN1 VTN VWF WARS1 WDR1 WDR24 WDR26 WDR45 WDR47 WDR73 WFDC2 WIF1 WIPI1 WIPI2 WLS WNK3 WNT2 WNT5A WNT6 WSB1 WSB2 WWC3 XAF1 XG XIAP XPC XRN1 YAP1 YKT6 YOD1 YPEL2 YPEL3 YPEL5 YY2 ZBBX ZBED8L ZBP1 ZBTB11 ZBTB18 ZBTB38 ZBTB43 ZC3H12C ZC3H7B ZC3HAV1L ZCCHC24 ZDHHC11 ZDHHC3 ZDHHC7 ZEB1 ZFAND2A ZFAND3 ZFAND5 ZFHX4 ZFP36L2 ZFP42 ZFP57 ZFR2 ZFX ZFYVE1 ZFYVE21 ZG16 ZIK1 ZKSCAN7 ZMAT3 ZMYND8 ZNF101 ZNF132 ZNF211 ZNF229 ZNF264 ZNF274 ZNF296 ZNF300 ZNF320 ZNF329 ZNF350 ZNF365 ZNF426 ZNF432 ZNF462 ZNF469 ZNF488 ZNF502 ZNF506 ZNF513 ZNF532 ZNF557 ZNF559 ZNF597 ZNF606 ZNF615 ZNF649 ZNF655 ZNF667 ZNF677 ZNF717 ZNF804A ZNF827 ZNF91 ZNF93 ZNFX1 ZSCAN18 ZSCAN31 ZSCAN4 ZSWIM3 ZSWIM6 ZSWIM8 ZYX ZZEF1
Column: 13148_2015_138_MOESM1_ESM.xlsx-MCF7_UP-Gene_symbol

Paper: PMC4587865 (part 2 of 5)
